Source: Rummagene, which extracts columns of genes from supplementary tables. Genes are given as human symbols even where the study used another organism, and not in the table's order.

Genes (34): EGLN3, EGR1, ELOB, ENG, EP300, EPAS1, EPO, EPOR, FAM162A, FGF2, FLT1, HIF1A, HIF1AN, HIF3A, HIGD1A, HIGD1B, HIGD1C, HIGD2A, HIGD2B, HILPDA, HIPK2, HK2, HMOX1, HSP90AA1, HYOU1, IGF1, IL1B, IL6, INS, JUN, KDR, LDHA, LEP, LIMD1
Column: tau-14-06-1701-supplementary.pdf-0-Unnamed_1

Paper: PMC12271935
